Paper: PMC7377501
Source: Rummagene, which extracts columns of genes from supplementary tables. Genes are given as human symbols even where the study used another organism, and not in the table's order.

Column: pone.0236298.s010.xlsx-Sheet1-Unnamed_0; pone.0236298.s010.xlsx-Sheet1-Unnamed_26; pone.0236298.s010.xlsx-Sheet1-Unnamed_33; pone.0236298.s010.xlsx-Sheet1-Unnamed_40; pone.0236298.s010.xlsx-Sheet1-Unnamed_47; and 2 more
Caption: when RPE cells lose their epithelial identity and transdifferentiate into the mesenchymal cell fate (**S5 Table**)  Top 100 RPE genes.Expression levels of the top 100 RPE genes known to decrease in expression after RPE cells undergo epithelial-to-mesenchymal transition.(XLSX)  Click here for additional data file
Genes (100): CYP27A1, FLT3, KIF21B, HHATL, CHN2, SLC39A12, GPR61, PTPRT, ROBO2, TTYH1, OC90, CDH12, SMPD3, BCO1, RGR, KCNQ4, PMEL, MYO7A, EMID1, MTSS1, SOX10, ATP2B2, SLC6A13, NMRK2, SELENOP, RLBP1, GSTA1, ST6GALNAC2, IQSEC3, HAAO, RD3, ERMN, ABCG1, ATP1A3, LPL, MFRP, RPE65, TYRP1, SMOC2, C3, SLC24A3, BCAN, PKNOX2, FAM135B, ENPP2, PCARE, BMP7, SLC22A8, PRSS33, HNF4A, GSX2, RORC, PTGDS, CNTN2, APCDD1, CNMD, DPP6, FAM107A, LDB2, KY, FAM78B, CNGB3, NPFFR1, SLC13A4, ENTPD8, SFRP5, FBP2, TRIM63, DCT, SLC16A8, BEST1, FYB2, LRP2, TTR, TRIL, FLRT1, CACNA2D4, CLDN19, RDH5, UGT3A2, NETO1, GRIK1, HRH2, SERPINE3, SLC6A20, CNDP1, TF, PLIN4, FAM178B, GPM6B, LRAT, NCCRP1, TRPM1, SERPINF1, RNASE1, KCNJ13, SLC35D3, TULP1, WFIKKN2, FMO2

Column: pone.0236298.s011.xlsx-Sheet1-Unnamed_0; pone.0236298.s011.xlsx-Sheet1-Unnamed_27; pone.0236298.s011.xlsx-Sheet1-Unnamed_34; pone.0236298.s011.xlsx-Sheet1-Unnamed_41; pone.0236298.s011.xlsx-Sheet1-Unnamed_48; and 2 more
Caption: were considered amongst those previously detected by DNA microarray in the RPE-choroid AMD samples (**S6 Table**)  Gene list used in profiles of AMD eyes.Genes are categorized as Early AMD, GA, or CNV and whether the expression was upregulated or downregulated in the original AMD eye profiles by Newman et al.(XLSX)  Click here for additional data file
Genes (1102): NFIB, GSR, MFSD2A, PCDH10, LRR1, MNMIP1, GSTCD, S100A4, PHF19, GABRE, CPLX3, SOSTDC1, SCYL2, CPM, ARID5B, APBB3, CCN2, ULK1, SLC6A16, USP34, TSPAN14, PRMT2IP, LOXL4, JUP, ZBTB20, GEN1, NUDC, HSPA5, TGFBI, RTL6, GAS1, SLC47A1, HHATL, ANKRD36B, ANXA11, SH3D19, PGM2, SCARB1, AIDA, TSLP, RASSF1, PPP6C, SERPINE3, NFE2L3, SRSF8, DIS3, MELK, GMPPB, HPS5, ZNF641, LRAT, HDAC10, CLDN23, CRYBB2, SDHA, ADAMTS5, CST6, MYO1B, SHF, ICOSLG, ILDR1, EHD2, SMG6, PAPSS2, HK2, LGALSL, AFF3, NHERF2, ZNF813, PCLAF, PHLDA1, HLF, EDN1, PDPN, FKBP10, ENPP5, MAZ, FAM81A, MRC2, TSEN54, GLIPR1, RAPGEF6, SLC6A20, SLC19A1, NEFH, U2AF1L4, MDFIC, RFTN1, RRP12, CNN1, WIPI2, SMC4, CHN1, KRCC1, C17orf67, CAPS, RND3, FADS1, RCCD1, SNX8, SPATA13, IFIT1, PCNT, ALG1, KDELR3, APOBEC3C, BUB1, B4GALT4, TPCN1, ASB1, ADAMTS1, FAM13B, RELL1, ASPG, CCDC32, ZNF469, UGDH, STRA6, PDAP1, PWP1, ADAM9, RNPC3, UNC13B, FGFR3, LPP, C2, CAT, GTF2H4, RBBP6, ZKSCAN3, RAB3D, CHORDC1, NSUN4, CAPRIN2, RPS6KA3, MARVELD3, FAM241A, SERPINE2, CCND2, CLSTN2, PLCH2, TRIM27, ZDHHC20, ASPRV1, FOXD1, MTHFD1L, PDE4C, CX3CL1, LZTR1, LPAR1, TAF13, ASTN2, ALDH1L2, FECH, IL13RA2, PGK1, CFAP418, CAMLG, TMED2, SLC7A4, CNDP1, IL6, ESPNL, FKBP14, GPR157, PRKCQ, DIP2B, SULT1C2, H6PD, TSPAN5, TUBB, EFHD2, ATXN7L1, GAL, KIF5C, MAEA, TFRC, HSPA8, PREX1, NBN, MAGED4B, SP140L, IMMP2L, DCN, RBM22, SLC38A11, ESD, RP2, EZH1, TYR, ADAM22, PDLIM2, NR4A1, MYOZ1, STON2, TSNAX, TTYH1, CXCL12, ZMAT1, PHLDB3, LYN, CALHM6, H3C4, LSS, ZC3H7A, ATP6V1C2, EIF2S2, PPAT, CCDC126, TRAF1, GFPT1, TNFSF13, APOLD1, SWAP70, ATG4C, THAP8, ISG15, MET, COX15, DCAF6, CLASP2, DAPK3, FABP5, AKR1C3, PLCXD1, KIDINS220, NCKAP5, CCT6B, SLC6A12, DCT, RRP15, E2F3, PILRA, SULT1A1, MIDN, ITGB3, ZNF236, PCBD2, RAB24, EIF4EBP2, GSTT2, CCDC88C, MPZL3, STARD10, CASK, CNTN2, EME2, SCARA3, PRKAG2, DENND1A, C12orf76, GBP4, FLAD1, FRMD6, ZNF586, MAMDC2, BOC, FBLIM1, BEX1, TNFRSF11B, SLC25A29, GPR107, DDIT3, SNCAIP, ZNF92, WDR90, GBP3, MED25, LARGE2, PUS7, RBM8A, RCC1, TUBA1C, PIEZO2, FAM91A1, TTC12, FLCN, NSUN6, RCHY1, ZNF577, NEDD4L, TNFAIP3, CLIP4, HMGB2, MARCHF2, C20orf96, PODXL, IFT54, TFPI, HPDL, PDZD7, TCTN1, MTCH1, NSUN7, ZNF500, MYH9, DAB1, FAM107B, KIFC1, RAPH1, DMBX1, MYO1E, MSX2, ITGB8, MAMSTR, RAB3GAP1, KIF23, SLC1A7, CYTL1, HSPA1A, LTBP2, CAMK2N1, NGRN, FRYL, ANO2, FARP2, DDX17, GHR, SPON1, UBE2J2, NHLRC3, IRAK1, NETO2, GBP1, RALBP1, ITGA9, NHP2, ZWINT, HNRNPA3, UTP15, DCAF12, LACTB2, DUSP18, SPEG, DHX9, SERTAD4, ATAD3B, TIMP1, KAT2A, WEE1, ARB2A, PMEL, DUSP1, ARHGDIA, DPYD, FMO4, ZNF302, ARMCX5, EXTL2, TTC23, ANGPTL2, TPM4, MIER2, PDZK1IP1, UNC5B, ROBO1, CXCL14, PDGFD, SLC4A2, GART, DDX42, IRF5, NRXN3, WNT4, PBX4, PALLD, NPM3, EMP3, SDCBP, EHBP1, CTDSPL2, ITPKC, TMEM47, PEAR1, PTPN3, GSTM4, MAPK13, WASF2, PABPC1L, RNF14, SDAD1, ARMCX3, SETD5, TSPYL2, DIMT1, RIPK4, FHOD3, COL8A2, KSR1, ATP2A2, SNCA, AMT, EFNA2, ACCS, SFRP1, KAT6B, CDHR5, DRAM1, DDR1, LAMP1, CDH23, BCAS4, TRIM66, H2AJ, ADM, LRATD1, VHL, DENND2A, PABPC4, GM2A, ZNF26, HEMK1, TUBA4A, SIAE, IKBKB, MYLIP, KAZN, PAPLN, TRIM14, NOVA1, PLIN2, DIDO1, HSP90B1, LEF1, YKT6, VWA5B2, SLC9A9, BMP2K, RHOB, AVIL, LRP8, CHMP2B, TMPRSS5, HILPDA, MPRIP, ZNF484, ADAMTSL1, GOLGA8A, CLTRN, FDX1, NCS1, ENGASE, KLK11, CHRNA3, CTSO, ANKK1, EVL, TMEM64, IGFBP3, RPL27A, ZNF449, CCDC71, WDR46, GPATCH4, KATNAL2, VPS4B, PITPNA, FGF1, HSF4, DUSP5, HHIP, GNB4, PXN, C14orf132, PRRT2, ANKRD36, CCN1, ZCRB1, OLFM4, DAPL1, SPRY1, CLK2, FNDC1, PPP6R1, NHSL3, THBS3, HSPB7, PNISR, NASP, AHCTF1, ANGPTL6, SEL1L, ERAP2, SNRPA1, FOSB, KYAT1, TMEFF2, RAX, ABT1, SEC24A, TMSB15A, CENPT, COL5A1, TC2N, FSTL1, CA5B, HTRA4, APOE, BCL2L11, MPZL2, SGK3, ITGB3BP, GLIS1, HERC4, CLEC2D, RNF152, SLPI, PDLIM5, ZNF124, CCDC136, MKNK2, C1RL, GALNT1, CDK1, TRPM3, SULT1A4, H2BC5, HTRA3, KCNJ13, SERPINB9, ZNF83, PDXK, SYNM, GRAMD1A, PGLS, CIRBP, SCGB3A1, VEGFC, SP100, PGAP2, RAB42, TPM3, ARFRP1, ENTPD6, PON3, GFAP, DNPEP, C1QTNF12, CA2, STK17B, DDAH1, WDR1, ALDH1A3, RAPGEF4, ICAM1, DYNC1H1, NAIP, HTR7, ST3GAL5, NRP1, DUSP8, TUBB2A, PSMB9, RAB2B, GOLGA6L9, HDDC2, HR, CCDC25, MYO7A, FAM32A, EDNRB, CFB, PDE4D, CREB3L2, FN1, FZR1, SCN9A, TOM1L2, SCAF11, BMS1, CDC14B, ATP5PB, SLCO1A2, ROR1, CD24, COL5A2, NAGS, CCL28, GNL1, LRRC17, RBPMS, PACSIN3, MAFG, OMG, VASP, MRTFB, SLC30A2, THBS2, EFR3B, ZP3, DES, MT1E, CYBA, PRPS2, ZNF880, ARL4A, WIPF2, CTNNB1, STK38L, CCNL2, BIN1, TNFRSF10A, CTSC, ZNF215, BRF1, RLIG1, KDM4C, DUSP22, GPAM, SNAPC1, GNA14, TSC22D1, TBC1D7, PTP4A1, EMP1, CCDC85C, ZNF652, ZDHHC11, ERBB4, SLC2A12, ITGB1, CDCP1, NANS, P4HA1, PAK4, ACSS1, IGFALS, APC2, SMYD4, GJB1, CNN2, ASAP1, MYC, SYTL3, WHR1, RCC1L, TPRKB, SMAD6, BEX5, BTN3A2, PPARA, SLC25A42, AK3, MMS22L, DDIT4, NRP2, VDR, PPP2R2A, CHTF8, EEF1A1, TUBA1A, TDRD7, SDC1, RDH10, C1QTNF1, NDOR1, MMP28, SPPL3, ANKRD10, CAVIN2, MAPKAPK3, PRSS33, SLC1A1, UBQLN1, SNX10, BIN3, ECHDC3, ATF3, PTPRB, NOG, TNFAIP2, EFHD1, PDCD2, METTL21A, SUGP2, ZMYND15, CTSB, BZW2, AGPAT3, RBM3, HUS1, KCNE1, DMAC2L, HSD17B7, EEF1D, UBD, SEC14L1, HIP1, PBLD, PBX2, TOE1, UBAP1L, CADM1, SV2B, SLC16A12, RBM6, PKD1L2, SORBS2, SRSF10, SGSM2, GDAP2, ANKRD13D, ITCH, APLN, CRACD, COX17, TMC6, SLC2A5, CUL4B, RGS12, EDC3, PNPLA3, PKDCC, PLEKHA5, MAGT1, MDM2, ARHGAP22, RMI1, ALPK1, S100A6, CEP104, C9orf85, PKD2, PRR11, CYP26B1, SLX9, LRRC14, TRIM7, FKBP11, AKAP8L, MTHFD2, SOCS6, SLC25A5, UEVLD, FKBP5, ELN, MPPED2, PCCB, CPXM1, USP53, MAVS, CALD1, SCT, ABCC3, DOK1, SYNCRIP, SLC31A1, AKAP12, C1orf226, PPP6R2, YIF1B, JUNB, HMBOX1, SEC24D, RASEF, CYP2S1, NDRG1, SDC4, ANTXR1, LAP3, TAF8, EZR, PDE2A, NAV2, MCMBP, ICA1, ANGPTL7, APAF1, KLHL5, UTP14A, CORO1A, PRPH, CSAD, RETREG1, TOM1L1, PHF8, MT3, TPM1, SOX8, ZNF138, RGS5, CLMP, ENPP1, MAPKBP1, MEST, DTX3L, DDAH2, MDFI, PLSCR4, LRRC58, PISD, MT1G, SLC39A1, TMEM80, CDH3, JPH2, ZBTB24, ZNF568, CCDC82, FAM193B, CDH19, IFI6, SLC39A12, GNPTAB, RTF1, PPIL4, MMP15, TMEM44, DKK3, CTHRC1, RPN2, COL3A1, TTYH2, ENO1, LAMB1, GEM, PTGIS, CDKN2A, SPMIP4, ATG4B, SLC25A37, CORO1C, ING5, TGFB2, SLC26A7, CERK, ITGB1BP1, NEXN, TMCC2, NPR3, UGCG, KRABD1, CRYZ, NELL2, RXRA, LCLAT1, CHCHD7, CNTNAP3B, TFCP2L1, KDELR2, CYTH2, DPY19L4, ADAR, ARHGEF10, ACE2, PRAP1, TDRD9, C15orf61, TMT1B, THUMPD1, FADS2, ZNF768, OGDHL, MYRIP, MNT, PNMA8A, ACTC1, SMPDL3A, OPHN1, ITM2B, PHACTR2, B2M, RBBP8, MIOS, WNT5B, FER, POLR3E, RCL1, EXD2, SSH3, APOC1, KCNN4, EDNRA, FRMD4A, CRLF1, RPS2, CRCP, REPS2, SERBP1, KRT19, ITIH5, MUC20, S100A1, PSMD8, DDX21, NKTR, BTN3A1, CHADL, SMOC2, CDC50B, SHC1, STX4, DCBLD2, MYCBPAP, UBA6, AHNAK, PLXNA4, IL6ST, SCD, TMEM128, NUDT18, ADRA2C, TMEM25, GCH1, OGA, KLC3, CNTN3, FNTB, HSP90AB1, COL4A1, PGR, EWSR1, GPC6, PTPRE, NLRC5, SLC5A3, PLEKHH1, SMIM43, VCP, CASP8, IER3, MT1M, TWSG1, MARCHF6, DNAJC7, ADAMTSL5, ABCC11, RAPGEF1, PILRB, RDH13, BCAT1, RAB3IP, MKX, ARMC9, PSPH, TGM2, NR2F2, ZNF703, SORL1, EAF2, GRK3, ABCC5, PAQR5, NBEAL1, TLR2, TRIM41, GPR68, CRISPLD2, PLAU, MCRIP2, PYCR1, DMD, HSD17B1, CDH1, CYP26A1, ANKRD6, FARP1, CDKN1B, RORA, ARHGAP26, DMAP1, S100A2, ORAI1, GLDC, ZNF217, QPCT, PDS5B, OSTM1, BIRC3, ADAMTS9, TOGARAM2, SCGB1D2, HSP90AA1, SFRP5, BCL10, FGF7, RGS11, SRRM1, KCTD15, B3GALNT2, DENND1C, CYYR1, FOSL2, GMPPA, LOX, CD151, LUC7L3, IFIH1, STAM2, DNAJA3, STAT1, L3MBTL1, PRRG1, TASOR2, RHOQ, BASP1, TRIM45, UBOX5, RPS6KA1, DBNL, MPPED1, BNC2, H2AC6, ABCA2, H2BC21, IGFBP2, HERC2, SPP1, RAB33B, CDR2L, KALRN, LRRFIP1, FAM120C, TIMM8A, FBXW11, MLLT11, CTC1, ODAM, SVEP1, ATP8B2, GAS2L3, CHRAC1, ZNF211, DIAPH2, CHMP4B, MOV10, MBNL1, SLC35G1, MAP4K5, ARSJ, LRRN1, FAM161A, CPPED1, SUMO3, LRRC1, HIF3A, COL12A1, MT2A, KIF1B, MMP19, P4HA3, CCL2, PIAS2, TSPAN32, WFDC2, RARG, SLC20A2, HIC1, SPATA18, MYO1C, ADAT2, IL1R1, EXT1, SLC38A1, TPD52L1, LEPR, B3GNT5, BIRC5, TMEM217, VASN, EPB41L4A, WDR4, TYRP1, MAG, TNXB, BRI3BP, OPCML, DCAF5, ZMYND11, MAP7D3, HAUS6, PUM2, VPS13D, RAB11FIP5, ABCG2, IFIT2, UCHL1, TOMM34, TMED9, SLC16A5, SORBS1, TF, PYROXD2, ADAD2, GADD45B, CA12, FAM110C, CHST2, RBM4, LGALS8, KANK2, VASH2, ATG5, ANGPTL4, PGM5, SEMA5B, GPD1, FGD1, CDCA7, NOL10, MEMO1, DST
